Source: Rummagene, which extracts columns of genes from supplementary tables. Genes are given as human symbols even where the study used another organism, and not in the table's order.

Genes (19): AXL, CD163, EPOR, HMOX1, IGF1, IL18, ITGAM, KLF1, MAEA, MAF, MERTK, MRC1, NR1H3, PTPRC, SIGLEC1, SLC40A1, SPIC, TIMD4, VCAM1
Column: fcell-08-613885.nxml--Unnamed_0
Caption: macrophages and KO hematopoietic phenotype of these proteins reported so far are listed in **Table 1**  List of markers of EBI macrophages in mice and human and potential hematopoietic phenotype of gene deletion mice modelsEPORF4/80CD11BCD45Ly6CLy6GVCAM1EMPCD163CD169αVER-HR3CD206TIMD4MERTKAXLDNASE2αHMOX1FPNTRFIGF1IL18VEGFβKLF1SPICNR1H3MAF

Paper: PMC7907436
